Source: Rummagene, which extracts columns of genes from supplementary tables. Genes are given as human symbols even where the study used another organism, and not in the table's order.

Genes (9): EOMES, GZMA, GZMH, GZMK, GZMM, HLA-DQA1, IL2RB, KLRB1, NKG7
Column: fgene-13-990888.nxml--Symbol
Caption: 2012; Yu et al., 2012; Meyer, 2013. The top 10 DEGs are listed in **Table 1**  List of top 10 significant differentially expressed genes from GSE61145 and GSE60993GZMKHLA-DQA1EOMESGZMAGZMHGZMMKLRB1NKG7IL2RB

Paper: PMC9589498
